Gene lists read by software from the paper's tables and supplementary files (Rummagene). Names were converted to human gene symbols, whatever the organism studied; row order is not kept.

Genes (52): A1BG, ACY1, AFP, AGT, ALDH1A1, ALDOA, APOA1, APOH, AZGP1, C4B, C8G, CAT, CFB, CLU, CPN1, CPN2, DCXR, FABP1, FAH, FGB, GAPDH, GOT1, GSR, HMGB1, HP, HPD, HSP90AA1, HSPA5, ITIH2, ITIH3, ITIH4, KNG1, KRT18, LBP, ORM1, PEPD, PSMA1, PSMA2, PSMA3, PSMA4, PSMA5, PSMA6, PSMA7, PSMB1, RBP4, SERPINA1, SERPINA3, SERPINC1, SERPIND1, SERPING1, TKT, VTN
Column: Supplementaryfile1.docx-0-Gene_name

Genes (48): A1BG, ADH4, AK1, AMBP, APOB, APOH, ARF1, ARHGDIA, ASL, AZGP1, C1S, C3, C4B, C5, CCN2, CES1, CES2, CLU, CPE, CPN2, EIF3I, EIF4E, FGB, GDF15, GSS, HNRNPA1, HPD, LCN2, MAT1A, MATN3, MTHFD1, NASP, PDXK, PFN2, RACK1, RELN, S100P, SEC13, SERPINA1, SERPINA5, SERPINF1, SF3B3, SORD, TBCB, THUMPD1, TIMP1, TTC38, TXNRD1
Column: Supplementaryfile1.docx-1-Gene_name

Paper: PMC13645762
